Paper: PMC13639287
Gene lists read by software from the paper's tables and supplementary files (Rummagene). Names were converted to human gene symbols, whatever the organism studied; row order is not kept.

Column: v1.xml-TABLE_1-Gene
Genes (8): ALG5 ALG9 DNAJB11 GANAB IFT140 NEK8 PKD1 PKD2
